Paper: PMC12537973
Source: Rummagene, which extracts columns of genes from supplementary tables. Genes are given as human symbols even where the study used another organism, and not in the table's order.

Column: 41420_2025_2810_MOESM2_ESM.xlsx-TOP_200-Gene; 41420_2025_2810_MOESM2_ESM.xlsx-TOP_200_KEGG_marked-Gene
Genes (200): ADSL, ADSS2, AFF1, AFTPH, AMER1, AMOTL2, ANKS1B, AP2M1, AP2S1, ARHGAP39, ARHGAP45, ARID2, ARL8B, ATP1B3, BCL2, BORCS6, BPTF, BRD7, C1orf198, CAB39, CBFB, CCND3, CDAN1, CDH15, CDK6, CDKN1A, CDS2, CEBPA, CERKL, CFAP107, CFL1, CITED2, CMIP, CNOT4, COA5, COX10, COX6A1, CTNNB1, CTPS1, CXCR5, CYP4Z1, DAB2IP, DENND4A, DHODH, DLST, DNAJB1, DNASE1L1, DNM2, DNMBP, DPF2, DTYMK, EMC1, EMC3, EMC4, EMC6, EMC7, EPHA2, EPHB2, ERBB2, ERBIN, ERRFI1, FAM193A, FAM50A, FBXO7, FBXW11, FGFR1, FLI1, FPGS, GART, GCLC, GFI1, GFPT1, GMPS, GNG5, GSE1, GYPB, H2AZ1, HEXD, HRH1, HUS1, IKZF1, IPPK, IRF2BP2, KIR2DL1, KLHDC2, KMT2D, KRTAP12-4, LDB1, LIAS, LIPT1, LMO2, MAGOH, MARCHF5, MAU2, MED1, MED13L, MED19, MED23, MED24, METTL16, METTL3, MICOS10, MICU1, MMGT1, MNMIP1, MTHFD1, MVD, MYB, MYBL2, MYC, MYH9, NAMPT, NEDD8, NLGN4Y, NPLOC4, NSFL1C, NUDCD3, OR2L5, OR2T10, P2RY4, PAGE2B, PAICS, PFAS, PFKL, PGM3, PICALM, PLAC1, PLEKHA1, PLEKHH3, POLD1, PPCDC, PPM1M, PQBP1, PRAG1, PRAMEF19, PTP4A2, PTPRU, R3HDM4, RAD1, RAD9A, RAP2B, RBM15, RBSN, RFK, RHOA, ROCK2, RPL15, RRM2, RUNX1, SDHA, SDHB, SFRP4, SH2D6, SIGLEC8, SIK3, SLC5A3, SLC7A1, SMARCB1, SMARCC1, SMARCD2, SMARCE1, SNAPC5, SP1, SPI1, SS18L2, STAG2, STEAP3, STK11, STK17B, STMN1, STN1, SUPT16H, SUPT4H1, TAFAZZIN, TAOK1, TFRC, TMEM222, TMX2, TOMM20, TRIP12, TRPM7, TSLIG1, UMPS, UROD, UROS, USP28, USP32, VSTM1, WDR1, WDR20, WDR24, WNK1, WSB1, WWC2, YME1L1, YRDC, ZEB2, ZFP36L2, ZMYND8, ZNF281

Column: 41420_2025_2810_MOESM2_ESM.xlsx-Genes_KEGG-GCLC
Genes (43): ADSL, ADSS2, AFF1, ARID2, BPTF, BRD7, CCND3, CDK6, CDKN1A, CEBPA, COX10, CTNNB1, CTPS1, DHODH, DPF2, FBXW11, FLI1, FPGS, H2AZ1, HUS1, LDB1, LIAS, LIPT1, LMO2, MTHFD1, MYBL2, MYC, PPCDC, RAD1, RAD9A, RFK, RUNX1, SMARCB1, SMARCC1, SMARCD2, SMARCE1, SP1, SPI1, TRPM7, UMPS, UROD, UROS, ZFP36L2

Column: 41420_2025_2810_MOESM2_ESM.xlsx-17_identified_hits-Gene
Genes (17): ADSS2, ARID2, CCND3, COX10, DHODH, DPF2, FBXW11, FPGS, HUS1, LDB1, LIAS, MTHFD1, MYBL2, RFK, SPI1, UMPS, ZFP36L2
